Paper: PMC8452516
Gene lists read by software from the paper's tables and supplementary files (Rummagene). Names were converted to human gene symbols, whatever the organism studied; row order is not kept.

Column: mmc3.xlsx-tab_iN_cluster_markers-feature
Caption: the six clusters, and observed distinct gene expression patterns for each cluster (Figure 2F; **Table S2**)  Table S2. DE genes of the six clusters from d35 NGN2-iNs
Genes (99): ADAM11, ALCAM, AMFR, APLP2, ATP2B1, B2M, BAALC, BAX, C1orf56, CAMK2N1, CD99, CDC42SE1, CNN3, CST3, CTNNB1, CXXC5, DLST, EEF1D, EIF3E, EIF3F, EIF5A, FGF13, FRMD3, GAL, GNG5, GPM6A, GPM6B, GSTP1, H2AZ2, HEBP2, HES1, HLA-B, HMGB2, HMGN2, HMGN3, HNRNPH1, HS6ST3, HSPA4, HSPB1, IFITM3, IGFBP5, KIF21A, MEIS2, MPPED2, MT1F, NENF, NGFR, NHLH1, NME4, NNAT, NOVA1, NPC2, ODC1, ONECUT2, ONECUT3, PCDH17, PCDH9, PDLIM1, PDLIM7, PGF, PHOX2B, PIEZO2, PKIB, POU4F1, PPP1CB, PPP1R1C, PRDX6, PRPH, PTN, PTPRS, RGS10, RGS4, RPS27L, S100A10, S100A13, SCG2, SEC11A, SERPINE2, SHOX2, SIX1, SKAP1, SLC18A3, SNCA, SNRPE, SOX11, SPARC, SPRY1, SSR2, SSTR2, SV2C, TCEAL9, TIMP1, TMEM255B, TMEM97, TP53I3, TRA2A, VAT1L, VIM, WTAP
